Paper: PMC4058049
Source: Rummagene, which extracts columns of genes from supplementary tables. Genes are given as human symbols even where the study used another organism, and not in the table's order.

Column: oncotarget-05-2839.nxml--Gene
Caption: At least one mutation was observed in 118/153 (77.1%) samples (Table **2**)  Mutational status of 153 biliary tract carcinomasMAKT1ALKAPCARID1ABAP1BRAFCDKN2ACTNNB1EGFRERBB2ERBB4FBXW7FGFR3GNASIDH1IDH2JAK3KDRKITKRASMETMLH1NRASPBRM1PIK3CAPIK3C2APIK3C2GPTENPTPN11RB1RETSMAD4SMARCB1STK11TGFBR2TP53
Genes (36): AKT1, ALK, APC, ARID1A, BAP1, BRAF, CDKN2A, CTNNB1, EGFR, ERBB2, ERBB4, FBXW7, FGFR3, GNAS, IDH1, IDH2, JAK3, KDR, KIT, KRAS, MET, MLH1, NRAS, PBRM1, PIK3C2A, PIK3C2G, PIK3CA, PTEN, PTPN11, RB1, RET, SMAD4, SMARCB1, STK11, TGFBR2, TP53
